Paper: PMC7411367
Source: Rummagene, which extracts columns of genes from supplementary tables. Genes are given as human symbols even where the study used another organism, and not in the table's order.

Column: mmr-22-03-2263.nxml--Unnamed_0
Caption: the differentially treated cells using the RT2Profiler™ PCR Array were analyzed. As presented in **Table I**  RT2 Profiler PCR array genes expression analysisGene symbolCCL2CCL4CEBPDCSF1CSF2CSF3RIL11IL18R1IL23AIL4IL5IL6IL6RJAK2TLR4TNFRSF1BTNFSF10
Genes (17): CCL2, CCL4, CEBPD, CSF1, CSF2, CSF3R, IL11, IL18R1, IL23A, IL4, IL5, IL6, IL6R, JAK2, TLR4, TNFRSF1B, TNFSF10
